Source: Rummagene, which extracts columns of genes from supplementary tables. Genes are given as human symbols even where the study used another organism, and not in the table's order.

Genes (867): AACS ABCA1 ABCA13 ABCA2 ABCA5 ABCC1 ABCC12 ABCC5 ABI2 ABR ACAA1 ACACA ACCS ACE2 ACOX3 ACTA1 ACVR2A ADAM28 ADAMTS19 ADAMTS6 ADGRA2 ADGRL1 ADIPOR2 AFF3 AGAP3 AGL AGO4 AGR2 AHCTF1 AHI1 AKAP5 AKR1C3 ALG13 ALPK1 AMBRA1 ANAPC4 ANK3 ANKRD11 ANKRD13C ANKRD30B ANKRD36 ANKRD36B ANKRD44 ANKRD52 AP3B1 AREG ARFGEF3 ARHGAP10 ARHGAP22 ARHGAP25 ARHGAP26 ARHGAP32 ARHGEF18 ARHGEF6 ARHGEF7 ARID1B ASAP1 ASAP2 ATG2B ATL2 ATP11B ATP6V0D1 ATP9B ATRX ATXN1 AUP1 B4GALNT2 BABAM2 BAMBI BARX2 BCAS3 BCL11B BHLHE40 BIRC6 BLTP1 BMP2 BMPR1A BOC BOD1L1 BRCA2 BRD7 BRI3BP BRWD3 BTLA BUB1 C16orf54 C16orf89 C1orf21 CA11 CACHD1 CACNA1D CACNA1G CALHM6 CAMK2D CAMTA1 CAPN13 CAPN9 CARD19 CARMIL1 CASP10 CAVIN2 CBARP CBFA2T2 CC2D2A CCAR1 CCDC107 CCDC178 CCDC50 CCDC66 CCDC88A CCDC91 CCDC93 CCL18 CCL2 CCNG2 CCNK CCNL2 CCNT2 CCR1 CCR2 CCR4 CCR5 CCR8 CCT6A CD200R1 CD34 CD3D CD52 CD69 CD99L2 CDC14A CDC27 CDC34 CDC40 CDCA8 CDH23 CDK13 CDK5RAP2 CDYL2 CEACAM5 CELF2 CELSR2 CEMIP2 CENPC CENPF CENPI CENPO CERS6 CERT1 CFD CGN CGNL1 CHD8 CHEK2 CHIT1 CHRNE CIITA CIT CITED1 CKAP2 CLDN5 CLEC3A CLEC3B CLEC5A CMC1 CNOT2 CNOT6L CNTNAP2 COBL COG2 COL11A1 COL2A1 COMMD10 COP1 CPLANE1 CPSF6 CPSF7 CREG1 CRISP3 CSF3 CSN1S1 CSNK1E CTAG1A CTIF CTSF CTSS CUL1 CWF19L1 CX3CL1 CXCL3 CXCL9 CXXC4 CYB5R4 CYP2R1 CYTH4 DAPK1 DBF4 DDHD1 DDI2 DDX60 DDX60L DELE1 DENND3 DENND6A DEPDC1 DGUOK DHRS12 DHX9 DICER1 DIP2A DLG5 DMD DNA2 DNAAF11 DNAAF9 DNAH11 DNAH14 DNAJB14 DNAJC12 DNAJC4 DNMT1 DOCK10 DOCK3 DOCK5 DOCK8 DOCK9 DOT1L DPY19L4 DROSHA DSG1 DTNB DTX4 DZIP1 E2F3 ECPAS EDRF1 EFEMP2 ELAPOR1 ELL2 ELMOD2 EMB EPHB1 EPSTI1 ERCC6L2 ERN1 ESCO1 ESCO2 ESPL1 EXT1 F11R F2RL1 FAM162B FAM3C FAM91A1 FANCA FASTK FASTKD3 FBL FBLN2 FBXL4 FBXO16 FBXW7 FCGR3A FCHO2 FCRL1 FCRL5 FGFR2 FIP1L1 FKBP15 FKBP1A FLCN FLNC FNBP1 FOCAD FOXP1 FRA10AC1 FRMD4A FRMD6 FRYL FXYD1 FYN GABBR2 GCNT2 GDPD1 GGA1 GLRX5 GLS2 GLUD1 GLYR1 GNAQ GOLGA3 GPALPP1 GPAM GPATCH8 GPIHBP1 GPR158 GREB1 GRIN2B GRIPAP1 GRK3 GSE1 GSR GSTM5 GTF2F1 GTSE1 GTSF1 GZMK H2BC13 H2BC15 H3C7 H4C16 H4C8 HAPLN1 HAUS6 HEATR5A HERC4 HMGXB3 HOXB6 HOXC12 HPCAL1 HPSE2 HSPB1 HSPB6 HSPG2 HTT HYI IFNAR2 IFNG IFT54 IGF1R IGLL5 IKBKB IKZF1 IKZF3 IL15 IL2RG IL6 IL7R IMMP2L INPP4B INTS2 INTS3 INTS6L IPO13 IPO8 IRF5 ITGA7 ITGAX ITGB3BP ITGB6 ITPR1 ITSN2 IYD IZUMO4 JADE3 JAG1 KAT8 KCNA3 KDM4C KIAA1217 KIF16B KIF1B KIF20B KIF4A KIF4B KLHL17 KLRC1 KMT5A KNTC1 KPNA4 KRABD4 KRT18 KRT19 KRT8 LACTB2 LALBA LAMA3 LAX1 LDAH LHX1 LIN9 LPP LRBA LRCH3 LRIG3 LRP1B LRP2 LRRC1 LRRC15 LRRC69 LTN1 LYPLAL1 LYRM4 LYZ MAEL MAFF MAGI1 MALT1 MAMDC2 MAP2K3 MAP3K6 MAP3K7 MAP4K3 MAPK8 MAPK9 MARF1 MARK2 MAST4 MAU2 MBD5 MCM8 MCTP2 MDFIC MDM4 MDN1 MECP2 MED12 MED13L MED15 MED24 MED25 MEF2D MEI1 MELK METAP1 METTL15 MIA2 MICALL2 MKRN1 MLLT10 MLX MLXIP MORC4 MORN1 MPDZ MPHOSPH6 MRPL11 MRPL24 MRPL3 MRTFB MS4A4A MS4A4E MSN MT2A MTAP MTHFSD MTM1 MTMR1 MTNR1B MTRF1L MTSS1 MTX3 MUC5AC MYBL1 MYBL2 MYCBP2 MYEF2 MYO1B MYO1F MYO9A NAA16 NAA25 NAALADL2 NACA2 NAP1L4 NAPB NBAS NBPF1 NBPF3 NCAN NCAPD2 NCAPG NCAPH NCKAP5 NCOA6 NCOA7 NCOR1 NDC80 NEDD4L NEFM NEK2 NEK4 NEURL3 NFIB NFIL3 NFKBIB NFKBIL1 NFXL1 NLRC5 NLRP2 NMD3 NMNAT3 NOC3L NOXA1 NPC1 NPEPPS NPNT NR2C2 NR4A1 NT5C2 NTS NUCB1 NUDC NUP155 NUP50 NUP93 OCRL OLFM3 OPRPN OST4 OTUD6B P2RY13 PAPSS1 PARD3 PARP2 PARP4 PAWR PCBP1 PCCA PCED1B PCGF5 PCNT PCOLCE PDCD10 PDE4DIP PDE6B PDGFB PDZK1 PENK PGGHG PGS1 PHACTR2 PHF11 PHF14 PHLDA1 PHLDA2 PI4KA PIAS2 PICK1 PIKFYVE PIP PIP4K2A PISD PLCB4 PLCG2 PLEKHG4 PLEKHG4B PLEKHH3 PLK1 PLK3 PLVAP PLXNA3 POFUT3 POLA1 POLA2 POLE POLR3A POM121 PON3 POU2F1 PPAT PPFIA1 PPIP5K2 PPP1R12A PPP1R12C PPP1R9A PPP2R5C PPP3CB PREX1 PRKCH PRKDC PRPF19 PRPH PRR14L PRSS8 PRXL2C PSTPIP2 PTBP2 PTCD3 PTEN PTGDR PTPN21 PTPN3 PTPRJ PTPRO PTPRS PUM3 PYROXD2 QKI R3HDM1 R3HDM2 RAB18 RAB3IP RAD51AP1 RAD51B RAET1L RALGAPA2 RAPGEF6 RASA1 RASD1 RASGRP3 RASIP1 RASL11A RAVER1 RBBP4 RBM25 RBM26 RBM33 RBM47 RBMS3 RC3H2 RCC1 RCE1 RERE REV3L RFXAP RGL1 RGS3 RGS5 RHOJ RICTOR RMDN1 RNF216 RO60 RORA RPL21 RPL22 RPL38 RPL5 RPLP1 RPS2 RPS24 RPS4X RPS6KA3 RPS6KC1 RRAD RRAGB RTEL1 RTTN RUNX1 RXRA S100A7 S100A8 S100A9 SACK1D SALL4 SAP18 SART1 SCAF1 SCAF8 SCGB3A1 SCMH1 SCML4 SCUBE2 SDCCAG8 SEC22A SELENBP1 SELENON SEMA3B SENP7 SEPHS1 SERBP1 SERGEF SERINC4 SERINC5 SERPINA6 SESN2 SESTD1 SFN SFPQ SGF29 SGSM2 SHROOM1 SIDT1 SIM1 SIM2 SIX1 SIX2 SKA1 SKAP1 SKIC3 SLC25A13 SLC25A38 SLC26A3 SLC35H1 SLC6A6 SLC9A1 SLPI SLX4IP SMC2 SMC5 SMYD3 SNAPC1 SNRK SNX1 SNX13 SNX5 SOCS3 SORL1 SOS2 SOX11 SOX17 SP110 SP140 SPATA6 SPC24 SPG11 SPINK8 SPN SPON1 SPOPL SPTAN1 SRC SRP72 SRP9 SRPK2 ST3GAL1 STAB1 STAMBPL1 STK4 STRADA STX17 STXBP1 SUV39H2 SYCE1L SYNE1 SYNE2 TAGAP TANC2 TANK TASL TBC1D22A TBL1X TCF12 TCF3 TCF4 TDP2 TENT5B TFAP2A TFEC TGFBRAP1 THBD THOC2 THOC5 TICAM1 TICRR TIMP1 TJP1 TLK1 TLR10 TLR6 TLR7 TLR8 TLX1 TMEM131 TMEM131L TMEM161B TMEM181 TMEM245 TMEM65 TMTC2 TNFRSF10D TNFRSF17 TNIK TNPO3 TNRC6A TNS3 TOP6BL TPCN2 TPR TRAF5 TRAPPC10 TRAPPC12 TRAPPC2 TRIM24 TRIM29 TRIM37 TRIM43 TRIM55 TRIM66 TRIP11 TRIT1 TRMT11 TRPV6 TRRAP TSR1 TTC21B TTC3 TTC39B TTN TYK2 TYRP1 UBA6 UBE2T UBE4B UBR4 UCHL5 UGGT2 UHMK1 UHRF2 ULK2 ULK4 UPK1B USP25 USP3 USP32 UTRN UVRAG VEGFD VIRMA VNN2 VOPP1 VPS13A VPS13C VPS33B VPS36 VPS39 VPS8 WDFY2 WDFY4 WDR59 WFDC2 WIF1 WNK4 WRN WWC3 WWP1 XPA XPO7 XYLB YAF2 YBX1 YBX3 ZBTB26 ZBTB40 ZC2HC1A ZC3H7A ZCCHC4 ZEB1 ZFAND6 ZFAT ZFHX3 ZFP30 ZFYVE26 ZMYM3 ZNF169 ZNF215 ZNF248 ZNF37A ZNF468 ZNF493 ZNF528 ZNF572 ZNF584 ZNF609 ZNF714 ZNF730 ZNF738 ZNF780A ZNF780B ZNF831 ZNF84 ZNF879 ZNF891 ZNF98 ZSCAN25 ZZEF1
Column: srep01689-s2.xls-S18_NBS-HER2_tss-gene
Caption: Supplementary InformationSupplementary Files

Genes (153): ACACA AFF3 AGAP3 AGO4 AHCTF1 AKAP5 ANKRD11 AREG ARFGEF3 ARHGEF7 BIRC6 BOD1L1 BRWD3 C16orf54 CAMK2D CAVIN2 CCDC107 CCDC178 CCDC88A CCR1 CCR2 CCR4 CCR5 CCT6A CD200R1 CENPF CHD8 CITED1 CNTNAP2 CPSF7 CSF3 CSN1S1 CWF19L1 CXCL3 CXXC4 DAPK1 DDI2 DELE1 DIP2A DMD DNAH14 DNAJB14 DOCK8 DTX4 ELAPOR1 ELMOD2 ESCO2 F2RL1 FAM3C FBXW7 FGFR2 FXYD1 GPIHBP1 H2BC13 H3C7 H4C16 HAPLN1 HMGXB3 HOXC12 HSPG2 HTT IKZF1 IL6 IMMP2L IPO13 JAG1 KIF4B LACTB2 LPP MAFF MAPK8 MAPK9 MBD5 MDM4 MEF2D METTL15 MS4A4A MS4A4E MSN MTAP MYCBP2 MYO1B NACA2 NCAPD2 NEFM NFIL3 NLRP2 P2RY13 PAPSS1 PARP2 PARP4 PDE4DIP PGS1 PHLDA1 PHLDA2 PIKFYVE PRKDC PRR14L PTBP2 PTCD3 PTEN PTPRO PTPRS PUM3 RASD1 RBM26 RBM47 RNF216 RPL38 RPLP1 RPS24 RUNX1 SCGB3A1 SCMH1 SENP7 SIX1 SIX2 SKIC3 SLC26A3 SMYD3 SOCS3 SOX17 SPC24 SPN SRC ST3GAL1 TASL TFAP2A THBD TICAM1 TJP1 TLR6 TLR7 TLR8 TMEM161B TPR TRAPPC10 TRIM66 UHMK1 VEGFD VIRMA VOPP1 VPS13C VPS39 VPS8 YBX3 ZC2HC1A ZNF493 ZNF572 ZNF714 ZNF780A ZNF780B ZNF98
Column: srep01689-s2.xls-S19_TSS_Shared_txt-ABCC1
Caption: Supplementary InformationSupplementary Files

Genes (113): ABCG1 ABHD6 ACACB ACTR3B ADAMTS10 AGFG2 ALDH1A1 ANO1 AQP7 ARFGEF3 ARHGAP17 ATP11B ATP13A3 ATP7A AUH B4GALNT3 B4GALNT4 BIRC6 CAPN5 CBX7 CDA CDC27 CLEC2L CLMP CMYA5 CTDP1 CYFIP2 CYRIA DAB2IP DLK1 DOC2B DRG2 DTX4 DYRK1A ECSCR ENO1 ERBB4 FAM234A FAXDC2 FMN1 FTO GALNT14 GCDH GCNA GGA2 GPIHBP1 GPR137B GREB1 GRIPAP1 GSE1 GTF2H2 HEPH HMBS HYDIN INVS ITGAM JADE3 KATNIP KIF21B KMT2E LARP1B LIPE LRBA MAN1C1 MAN2A2 MEIS2 METTL16 MLH1 MMEL1 MSI2 MTAP MYO1B NBPF1 NPRL2 NUP155 ODF2L PARPBP PIGX PIP5K1C POLA1 PREX2 PTCD3 RAB11FIP4 RALA RANBP10 RASSF5 RBM26 RPS6KA6 SCAF1 SEC14L1 SEMA3E SFPQ SLC27A4 SP2 STARD8 STK11IP SV2A TANGO2 TCF4 TDRD10 TFAP2A TMEM63C TRMT2B TRPM4 TSEN2 ULK4 UPP1 VAV1 VIRMA WDFY3 WDR59 WNK4 WWP2
Column: srep01689-s2.xls-S20_NBS-TNBC_prm-gene
Caption: Supplementary InformationSupplementary Files

Genes (69): ACP6 ACSM3 ADAM28 ALDH1A1 APOLD1 B4GALNT4 BCOR BIRC6 BRWD3 BTF3 CAPN5 CDA CDCA3 CIP2A COL2A1 CPAMD8 CPSF7 CTDP1 DDI2 DLK1 DTX4 ELN ENTPD3 EPB41L1 EPGN FAM107A FAM234A FCHO2 FGD4 GLMP GPIHBP1 GTF2A1 HEMK1 HMGXB3 IGF2BP2 KIAA1217 KYNU MAP2 MAP2K5 MAP2K6 MEIS3 MTAP NCAPD2 PADI2 PFKFB4 PLXNA3 POLG PRDX3 RAB11FIP4 RALA RAPGEF5 RENBP RNF216 SFXN4 SHANK3 SLC4A11 SLC67A1 SMARCA1 SRCIN1 STIL TBCK TFAP2A TJP1 TMTC2 TNRC18 TRMT2B WDR35 ZMAT3 ZZZ3
Column: srep01689-s2.xls-S21_NBS-Non-TNBC_prm-gene
Caption: Supplementary InformationSupplementary Files

Genes (153): AAAS AACS ACTA1 ACTR3B ADIPOR2 ANTXR2 APOLD1 ARFGEF3 ARHGAP25 ARHGAP26 ARHGEF6 ASAP1 ATP11B AUH BABAM2 BBS9 BOC CACHD1 CASP10 CC2D2A CCDC107 CCL14 CDH23 CDHR3 CEP104 CEP78 CGRRF1 CLASP2 CLEC2L CMPK2 COG2 CPSF7 CREG1 CTDP1 CTIF CYCS DAAM2 DDI2 DDX55 DHX9 DICER1 DNAH14 DROSHA DTX4 ELL2 ELMO2 ELMOD2 EPB41L1 ERCC6L2 FAM20C FBXL4 FBXW7 FCHO2 FERMT3 FMN1 FRYL GCNT2 GMIP GMPR GNPDA1 GOLGA3 GPATCH8 GSE1 HERC5 HMGXB3 IFT54 IKBKB IKZF1 INPP4B INTS6L IRAG2 JARID2 KYNU LAMA3 LTN1 LYPLAL1 LYRM9 MAMDC2 MAP2K5 MAPRE2 MAST4 MBD5 MED15 MED24 MEGF8 METTL16 MTA3 MTAP MTM1 NAA16 NFIB NIPAL3 NLRC5 NPEPPS NUP155 NVL OBP2A ORC4 OSBPL10 PDPR PHF12 PHF14 PITPNM1 POLA1 PPP1R12A PREX1 PTBP2 PTPRE PXK RAB3IP RASA1 RBM33 RC3H2 RERE RIMKLB RMC1 RNASEH2B RPL5 RSPH1 RXRA SDCCAG8 SELENON SERINC5 SFPQ SFXN1 SH3PXD2B SLC36A4 SLC38A12 SMC5 SNX1 SORL1 ST3GAL4 SYCP2 TARBP1 TFAP2A TMEM181 TNIP2 TPR TRAPPC10 TSR1 TTC3 TTC32 TTC38 UCP2 VPS8 WDR5 YBX3 ZBTB40 ZC3H7A ZEB1 ZFAT ZNF37A ZNF677
Column: srep01689-s2.xls-S22_NBS-HER2_prm-gene
Caption: Supplementary InformationSupplementary Files

Genes (88): ABCG1 ABHD6 ACACB ADAMTS10 AGFG2 ANO1 AQP7 ARHGAP17 ATP13A3 ATP7A B4GALNT3 CBX7 CDC27 CLMP CMYA5 CYFIP2 CYRIA DAB2IP DOC2B DRG2 DYRK1A ECSCR ENO1 ERBB4 FAXDC2 FTO GALNT14 GCDH GCNA GGA2 GPR137B GREB1 GRIPAP1 GTF2H2 HEPH HMBS HYDIN INVS ITGAM JADE3 KATNIP KIF21B KMT2E LARP1B LIPE LRBA MAN1C1 MAN2A2 MEIS2 MLH1 MMEL1 MSI2 MYO1B NBPF1 NPRL2 ODF2L PARPBP PIGX PIP5K1C PREX2 PTCD3 RANBP10 RASSF5 RBM26 RPS6KA6 SCAF1 SEC14L1 SEMA3E SEPTIN8 SLC27A4 SP2 STARD8 STK11IP SV2A TANGO2 TCF4 TDRD10 TMEM63C TRPM4 TSEN2 ULK4 UPP1 VAV1 VIRMA WDFY3 WDR59 WNK4 WWP2
Column: srep01689-s2.xls-S23_Promoters_Switch_TNBC-GrpA
Caption: Supplementary InformationSupplementary Files

Genes (46): ACP6 ACSM3 ADAM28 BCOR BRWD3 BTF3 CDCA3 CIP2A COL2A1 CPAMD8 ELN ENTPD3 EPGN FAM107A FGD4 GLMP GTF2A1 HEMK1 IGF2BP2 KIAA1217 MAP2 MAP2K6 MEIS3 NCAPD2 PADI2 PFKFB4 PLXNA3 POLG PRDX3 RAPGEF5 RENBP RNF216 SFXN4 SHANK3 SLC4A11 SLC67A1 SMARCA1 SRCIN1 STIL TBCK TJP1 TMTC2 TNRC18 WDR35 ZMAT3 ZZZ3
Column: srep01689-s2.xls-S24_Promoters_Switch_non-TNBC-GrpB
Caption: Supplementary InformationSupplementary Files

Genes (130): AAAS AACS ACTA1 ADIPOR2 ANTXR2 ARHGAP25 ARHGAP26 ARHGEF6 ASAP1 BABAM2 BBS9 BOC CACHD1 CASP10 CC2D2A CCDC107 CCL14 CDH23 CDHR3 CEP104 CEP78 CGRRF1 CLASP2 CMPK2 COG2 CREG1 CTIF CYCS DAAM2 DDX55 DHX9 DICER1 DNAH14 DROSHA ELL2 ELMO2 ELMOD2 ERCC6L2 FAM20C FBXL4 FBXW7 FERMT3 FRYL GCNT2 GMIP GMPR GNPDA1 GOLGA3 GPATCH8 HERC5 IFT54 IKBKB IKZF1 INPP4B INTS6L IRAG2 JARID2 LAMA3 LTN1 LYPLAL1 LYRM9 MAMDC2 MAPRE2 MAST4 MBD5 MED15 MED24 MEGF8 MTA3 MTM1 NAA16 NFIB NIPAL3 NLRC5 NPEPPS NVL OBP2A ORC4 OSBPL10 PDPR PHF12 PHF14 PITPNM1 PPP1R12A PREX1 PTBP2 PTPRE PXK RAB3IP RASA1 RBM33 RC3H2 RERE RIMKLB RMC1 RNASEH2B RPL5 RSPH1 RXRA SDCCAG8 SELENON SERINC5 SFXN1 SH3PXD2B SLC36A4 SLC38A12 SMC5 SNX1 SORL1 ST3GAL4 SYCP2 TARBP1 TMEM181 TNIP2 TPR TRAPPC10 TSR1 TTC3 TTC32 TTC38 UCP2 VPS8 WDR5 YBX3 ZBTB40 ZC3H7A ZEB1 ZFAT ZNF37A ZNF677
Column: srep01689-s2.xls-S25_Promoters_Switch_HER2-GrpC
Caption: Supplementary InformationSupplementary Files

Genes (11): ALDH1A1 B4GALNT4 BIRC6 CAPN5 CDA DLK1 FAM234A GPIHBP1 RAB11FIP4 RALA TRMT2B
Column: srep01689-s2.xls-S26_Promoter_Switch_Overlaps-Unnamed_1
Caption: Supplementary InformationSupplementary Files

Genes (8): APOLD1 CPSF7 DDI2 EPB41L1 FCHO2 HMGXB3 KYNU MAP2K5
Column: srep01689-s2.xls-S26_Promoter_Switch_Overlaps-Unnamed_2
Caption: Supplementary InformationSupplementary Files

Genes (11): ACTR3B ARFGEF3 ATP11B AUH CLEC2L FMN1 GSE1 METTL16 NUP155 POLA1 SFPQ
Column: srep01689-s2.xls-S26_Promoter_Switch_Overlaps-Unnamed_3
Caption: Supplementary InformationSupplementary Files

Genes (12): DYRK1A ENO1 FTO GRIPAP1 JADE3 KATNIP KMT2E LARP1B LRBA MSI2 SEC14L1 TFAP2A
Column: srep01689-s2.xls-S30_TNBC_SPL_PRM_TSS_txt-ABCG1
Caption: Supplementary InformationSupplementary Files

Genes (29): ATP11B BABAM2 CASP10 CCDC107 DDI2 DHX9 DICER1 DROSHA FBXW7 FCHO2 FRYL GPATCH8 IFT54 IKBKB INPP4B LTN1 MAMDC2 MBD5 NFIB PHF14 PPP1R12A RC3H2 SDCCAG8 SFPQ SORL1 TFAP2A TRAPPC10 YBX3 ZC3H7A
Column: srep01689-s2.xls-S32_HER2_SPL_PRM_TSS_txt-ASAP1
Caption: Supplementary InformationSupplementary Files

Genes (206): ACAD10 ACSL4 ACTG2 ALAD ALS2CL ANKRD13D APBB1 APOL3 APRT APTX ARFGAP2 ATG16L2 BCLAF1 BCR BMP1 BPHL BRD2 C1orf159 CAPN10 CAPRIN2 CARD8 CARS2 CBX3 CCDC51 CCHCR1 CCNL2 CD34 CD37 CDK13 CENPV CEP78 CHD4 CIMAP1B CLINT1 CMTM7 COASY COL6A2 COPS8 CREM CSF1 CSNK1G3 CTNNB1 D2HGDH DDX39B DMTF1 DNAJC10 DXO DYRK1A ECHDC2 ECM2 EDF1 EEF1D EFNA1 EIF3B EMC9 ENAH ENY2 EPS8L2 F10 FAM135A FAXDC2 FBXW9 FCSK FN1 FUBP1 GATD1 GIT2 GNLY GPATCH4 GRAMD2B HDAC7 HLA-A HMGN1 HNRNPA1 HNRNPC HNRNPH1 IDH3G IL16 IMMT INTS11 IRAK1 IRF7 ISG20 JMJD7-PLA2G4B KCTD10 KLK8 M6PR MAP4K4 MED24 MGRN1 MKNK2 MMAB MOV10 MST1 MYL6 NAA40 NABP1 NAGK NFYC NICN1 NOC2L NOL8 NPHP3 NSD2 OFD1 OGT PALS1 PAM PCBP2 PCGF3 PCM1 PCYT1A PDLIM7 PFN2 PGAP2 PHF20L1 PILRB PITRM1 PKP4 PLXDC1 POMZP3 PON2 PPP1R12A PPP6R3 PSD4 PSME2 PSMF1 PTGES2 PTPN6 QKI RABGGTA RACK1 RANBP10 RBM39 RBM5 RBM6 RNF216 RPL13A RPL22L1 RPL27A RPLP0 RPS25 RPS28 RPS9 RSRP1 RUSC1 SAMD4A SDCBP SECISBP2 SF1 SH3TC1 SHISA5 SIPA1L1 SKIC8 SLC13A2 SLC35A2 SLC35H1 SLC37A3 SLC43A3 SMPD4 SMTN SNRPB SNX5 SREK1 SRSF5 ST3GAL5 ST6GALNAC4 STING1 STK40 SUPT20H SUPT7L SYTL2 TAB3 TAF1D TASOR TFDP1 TIMM17B TJAP1 TLE4 TMEM134 TMEM25 TMEM63B TMEM91 TNK2 TPM1 TPM2 TPT1 TRIM26 TRIM27 TRIP12 TTC39A UBE2D3 UNC93B1 VASH2 VEZT VPS26C VPS51 WDR45 WDR75 WSB1 XPNPEP1 YJEFN3 ZC3H11A ZNF177 ZNF462 ZNF692
Column: srep01689-s2.xls-S33a_A3SS_MAT-GeneID; srep01689-s2.xls-S33a_A3SS_MAT-geneSymbol
Caption: Supplementary InformationSupplementary Files

Genes (327): ABCD4 ACAD9 ACO2 ACTG2 ACTL6A ADAR ADARB1 ADD1 ADGRB2 AFTPH AKR1B1 ALMS1 AMPH ANAPC5 APEX1 ARHGEF5 ASAP3 ATAT1 ATG16L1 ATP2C1 ATP5PO ATP6AP1 AUP1 AUTS2 BACE2 BCL11A BCS1L BDH2 BOC BPTF BTAF1 BUD23 CABYR CACNA1G CALD1 CANX CARD19 CARD8 CARS2 CASP8 CCDC14 CCNL1 CD46 CDK18 CDKN1C CENPW CEP170 CFAP410 CHCHD7 CIBAR1 CIZ1 CLEC2D CLIP4 CLMN CMTR1 CNBP COL16A1 COL6A6 COX7C CPNE1 CPSF7 CREB3L4 CSAD CTNND1 DAG1 DAP3 DCAF13 DCUN1D4 DDX47 DGCR6 DGKZ DGLUCY DLG1 DMAC2L DMAP1 DOCK7 DOCK8 DPY30 DYNC2I1 EIF2B5 EIF4G2 ELAPOR1 ELMOD3 ELN EMC6 ENGASE EOGT EWSR1 FAAP100 FAAP20 FAXDC2 FBXO3 FBXO38 FBXW5 FCF1 FGFR1 FHIP1B FKBP10 FKBP1B FNTA FUZ GALT GAPDH GCNT2 GGA1 GSTK1 GUK1 HAUS4 HCFC1R1 HLA-A HMBS HMGA1 HMGN2 HMGN3 HNRNPH1 HNRNPH3 HSD17B7 IFI27L1 IFI44 IFT81 IL1B IL32 ING5 INPP4A IQCB1 IQCN IRF9 ITGA7 ITPA IVD KAT6B KIAA0586 KLC1 KLHL24 KLK5 KMT2C LARP7 LAS1L LETM2 LETMD1 LIG1 LRRCC1 LYN LZTR1 MADD MAP4K4 MARS1 MATR3 MBD5 MDH2 MFF MGLL MIB2 MIGA2 MORN2 MRPL36 MRPL38 MRPL55 MRPS11 MRPS2 MSH5 MTO1 MTRF1 MTX1 MYO1G MYO7A NAA16 NCDN NDRG2 NDUFS5 NDUFV1 NEBL NEK11 NFATC4 NGLY1 NICN1 NOL8 NOLC1 NOP56 NPEPPS NPRL3 NRBP2 NT5C3B NT5M NUP98 OCIAD1 OLAH OSBPL3 PABPC4 PACRGL PANK2 PARP14 PCBP4 PCID2 PDCD6 PDPN PDXK PFKM PHB1 PHC1 PHLDB1 PHYHD1 PIGA PIGG PILRB PLAGL1 PLEKHA1 PLEKHB1 PLEKHH2 PLK3 PLOD3 PNISR POLR2G POP5 PPFIBP1 PPIE PPIF PPP2R2A PRP4K PSMC6 PTBP3 PTCD2 PTMA PTPN4 PTPRE PTPRZ1 PYROXD2 RAB15 RABGGTB RALGDS RAN RANBP3 RAPGEF2 RBBP8 RBM3 RDH13 REPS1 RNF185 RNPEP ROBO3 RPL10A RPL13A RPL15 RPL7A RPP25L RPP30 RPS12 RPS16 RPS3 RPS6KB2 RREB1 RTEL1 RWDD2B SDHC SDR39U1 SEMA4A SERHL2 SH3YL1 SKA2 SLC12A7 SLC17A9 SLC25A37 SLC52A2 SLU7 SMARCA2 SMARCC2 SPAG6 SPATA20 SPEG SS18L1 STK16 STK36 SYVN1 TAFAZZIN TANGO2 TARBP2 TEX9 THOC2 THOC5 TIA1 TLE2 TM2D3 TMBIM6 TMEM128 TMEM150A TMEM175 TMEM177 TNNT2 TOP3B TOX4 TPM1 TRAK1 TRAPPC4 TRIM5 TRO TTC14 TTC19 TTLL3 U2AF1 UBA52 UBAP2L UBE2D4 UBE2N UFM1 UGGT1 USP54 USP8 VEGFA WDR90 WDR91 WHR1 WIPI2 XPNPEP1 ZC3H11A ZC3HAV1 ZCCHC17 ZFPL1 ZMYM2 ZMYM5 ZMYND8 ZNF135 ZNF384 ZNF561 ZNF652 ZNF7 ZNF740 ZXDC
Column: srep01689-s2.xls-S33b_A5SS_MATS-GeneID; srep01689-s2.xls-S33b_A5SS_MATS-geneSymbol
Caption: Supplementary InformationSupplementary Files

Genes (764): AASDH ABCB8 ABCD4 ABHD14A-ACY1 ABHD16A ABHD4 ABI1 ACAD8 ACLY ACSL3 ACTG2 ACTN1 ACTR3 ADAM15 ADAM9 ADCK2 ADGRG1 AFG3L2 AFTPH AGFG1 AHSA1 AKAP10 ALDH1A3 ALDH3A2 ALG11 ALKBH5 ANAPC16 ANGPTL4 ANK1 ANK3 ANKIB1 ANKRD10 ANKRD11 ANKRD6 ANO10 ANXA2 ANXA5 AP1G1 AP2M1 AP2S1 APH1A APLP2 APOBEC3D APOL3 APP ARCN1 ARF4 ARFGAP2 ARFGEF2 ARHGAP1 ARHGAP4 ARID4B ARIH2 ARL1 ARL14EP ATAD3A ATF2 ATG16L1 ATP2A2 ATP5MC2 ATP5PB ATP5PD ATP6AP1 ATP6V1B2 ATXN2L AUP1 AXIN1 AXL AZGP1 BACE2 BBOF1 BBS1 BCL2L11 BCL2L13 BCR BFAR BOC BRAP BSDC1 BTF3 CA12 CALU CANX CAP1 CAPN10 CASP10 CAST CBFB CBY1 CCDC24 CCM2 CCN1 CCNY CCSAP CCT2 CCT3 CD200 CD276 CD44 CD81 CDH3 CDK10 CDK4 CDK5RAP3 CDK7 CDKN3 CENPN CHD1L CHP1 CLASP2 CLIC1 CLK1 CLMN CLPP CNIH1 CNN2 CNN3 CNOT2 CNOT8 COL4A1 COL5A1 COL8A1 COPE COPS8 COQ10B COX10 CPNE1 CREB3L4 CREBRF CRISPLD1 CSN3 CSNK1D CSRNP1 CSRP1 CTBP2 CTDSP2 CTDSPL2 CTSZ CTTN CUL1 CUL5 CYRIB CYTH1 DAB2 DAP3 DAPK1 DBNL DDA1 DDB1 DDR1 DDX21 DDX5 DEAF1 DEDD2 DENND4C DENND5A DET1 DGUOK DHX9 DKC1 DLG1 DLG5 DMTF1 DNAJA1 DNM1 DNM2 DPH5 DPM1 DPY30 DST DTNB DTX3L DTYMK DYNC1LI2 DYNLRB1 ECE1 ECI2 ECPAS EDNRA EFEMP1 EIF2D EIF3L EIF3M EIF4A1 EIF4G1 EIF4G2 EIF4G3 ELAPOR1 ELF5 ELK3 ELOVL1 ELOVL5 ELP2 EMILIN2 EML3 ENAH ENDOV ENO2 ENOSF1 EPAS1 EPB41L2 EPCAM EPHA2 EPHB4 EPN2 EPS8 ERBB2 ERBIN ERCC1 ESYT2 ETF1 ETS1 EVA1C EVC EZR FAM114A1 FAM177A1 FAM184A FARP1 FASTKD4 FBLN2 FBXO25 FBXO3 FBXO4 FBXO7 FGD4 FGFR1 FGFR2 FHL2 FKBP4 FLNA FLOT1 FLYWCH1 FN1 FNDC3B FOXN2 FRMD4A FURIN FUS FXR1 FXYD5 GABBR1 GADD45B GALNT10 GANAB GARRE1 GATAD2A GCC2 GCOM1 GIGYF2 GIPC1 GIT2 GLB1 GLS GMPPB GNB1 GNL1 GOLGB1 GOSR2 GOT2 GRAMD1A GSR GSTA1 GTF2H1 GTPBP10 GUK1 HAPLN3 HBP1 HBS1L HCLS1 HDAC7 HDAC8 HEATR5A HERPUD1 HEXA HFE HIF1A HIRA HLA-A HLA-C HLCS HMOX1 HNRNPA2B1 HNRNPH1 HNRNPH3 HNRNPUL2 HP1BP3 HPS5 HSDL2 HSF4 HSPH1 HTATIP2 HUWE1 IDH3A IFNAR1 IFNAR2-IL10RB IFRD1 IFT122 IFT57 IL11RA IL17RC IL1R1 IL32 IL6ST ILF2 ILF3 IMMT IMPDH2 INTS15 INTS3 IPO7 IPO9 IRAK1 IRF1 IRF3 IRF7 IST1 ISYNA1 ITGA6 ITGAV ITGB5 ITGB6 ITPKC JHY JMJD1C JUP KATNA1 KBTBD2 KCTD3 KDSR KIAA0319L KIAA1191 KIAA1217 KIN KLHL21 KLHL29 KLK11 KMT2E KMT5A KPNA1 KRIT1 KRT7 KRT80 KTN1 LAMC2 LARP1B LARS1 LASP1 LDHA LDLR LGALSL LGMN LIG1 LIMK2 LTAP1 LUC7L MACF1 MAEA MAP2K3 MAP3K20 MAP4 MAPKAP1 MARCHF6 MARCHF7 MARK3 MAX MBD6 MCCC1 MCUB MDC1 MDM2 ME3 MED16 MEF2D MGME1 MIDN MINDY1 MLH1 MLPH MMRN2 MPC1 MPDU1 MPRIP MPV17 MRPL3 MRPL48 MRRF MRTO4 MSH6 MTDH MTFR1 MTG2 MUC1 MVP MYH9 MYL6 MYO1E MYO5C NACA NAMPT NAP1L4 NASP NAXE NBPF1 NCKAP1 NDEL1 NDST1 NDUFA10 NDUFA13 NDUFS2 NEDD1 NEDD4L NET1 NF2 NFATC3 NFIX NFKB2 NFKBIA NFKBIE NFS1 NHERF1 NIPBL NKAPD1 NNMT NOP56 NPEPPS NPHP3 NPIPA9 NPIPB5 NR1D2 NR4A1 NRP1 NT5C3B NUCB2 NUMA1 NUP98 OASL OBSL1 ODF2 OGFOD3 OLFML2A OPTN OSBPL1A PAFAH1B1 PAK1 PALLD PALM2AKAP2 PAPOLA PARK7 PARP14 PARVA PCBP2 PCNX1 PDE9A PDGFRA PDIA4 PDK1 PDLIM1 PDS5A PFDN6 PFKL PGAP2 PGAP3 PHF1 PHF20 PHF3 PHTF2 PI4KB PIGG PIGK PIGP PIK3CB PKIG PKP3 PLAAT3 PLAGL1 PLAT PLAUR PLD3 PLEKHM2 PLOD2 PLP2 PLTP PMEPA1 PMF1 PMS1 POGLUT3 POLB POLK POLL POLR2G POLR2H PPFIA1 PPHLN1 PPP1CB PPP1R12A PPP1R2 PPP2R2A PPP2R5C PPP4C PPP4R3A PPP6R3 PRDX5 PRKAG1 PRKCH PRKD3 PRKN PRMT2 PRMT5 PRPF6 PRR5 PRUNE1 PSAP PSMA4 PSMB6 PSMB8 PSMD1 PSMD13 PSMD4 PSME4 PTGES3 PTGR2 PTK2 PTMA PTP4A2 PTPN13 PTTG1IP PUM2 PUS7 PXN QARS1 R3HDM4 RAB10 RAB18 RAB1A RAB22A RAB6A RABGEF1 RABGGTB RAC1 RALB RALGAPB RANBP10 RARG RASIP1 RBM27 RBM3 RBM39 REEP3 RELA RELT RESF1 RFFL RHOJ RIC8B RING1 RNF10 RNF14 RNF144B RNF19A RNF19B RNF43 RNPEP ROBO3 RPAIN RPL13A RPL18 RPL23 RPL36 RPN2 RPS11 RPS12 RPS15A RPS3 RPS5 RPS9 RRBP1 RREB1 RRM2B RTF1 RTN4 RUBCNL RUNX1 RWDD3 SBNO2 SCAF1 SCMH1 SCP2 SCUBE2 SEC11A SEC14L2 SEC23B SEC24C SELENBP1 SELENOF SEMA4A SENP2 SENP6 SENP7 SERINC3 SERPINA1 SERPINA3 SERPINE1 SERPING1 SH3BP5 SHLD2 SHOC2 SHROOM3 SIK3 SIL1 SIPA1L1 SKIC8 SLBP SLC1A3 SLC2A1 SLC33A1 SLC35A1 SLC35B2 SLC39A9 SLC4A7 SLC50A1 SLC6A8 SLC71A1 SLC7A6 SLC9D1 SLMAP SMARCC1 SMIM11 SMIM7 SMPD4 SNAP23 SNCAIP SNRPD3 SOBP SOD1 SPDEF SPDYA SPG21 SPIDR SPIN1 SPINT2 SPNS1 SPP1 SPRED2 SPRING1 SREBF2 SRF SRSF11 SSB ST6GALNAC6 STAG1 STING1 STT3B STX4 STYXL1 SUN1 SWAP70 TAB2 TACC1 TAF4B TAGLN TAGLN2 TARS1 TBC1D15 TBC1D25 TBC1D8 TCFL5 TCP1 TEX10 TEX264 TFAP2B TFRC THBS3 TIMM9 TINAGL1 TLCD3A TLE3 TLE4 TLK1 TM7SF2 TMEM106C TMEM14C TMEM25 TMEM39A TMTC1 TNC TNFAIP2 TNFRSF10A TNFRSF1A TNFRSF25 TNFSF12-TNFSF13 TNKS2 TNRC6B TNS1 TPD52L2 TPM4 TRIM16 TRIP10 TRNAU1AP TSC22D4 TSG101 TSPAN14 TSPAN3 TSPAN4 TTC4 TTLL3 TTLL4 TUBB4B TXNDC11 TXNDC5 UACA UAP1 UBA2 UBE2G1 UBE2Q2 UBL3 UBXN4 UCK2 UGDH USP10 USP11 USP13 USP25 USP39 USP43 USP53 USPL1 UXT VMP1 VPS26A VPS28 VPS37B VPS4B WBP1 WDR33 WIPF2 WNK1 WRAP73 WWC1 XPO1 XRCC6 YARS1 YIPF2 YIPF3 YIPF4 YIPF6 YME1L1 YTHDF2 YY1AP1 ZBTB10 ZBTB35 ZBTB38 ZC3H14 ZFAND2A ZFAND3 ZFYVE27 ZMYM5 ZNF263 ZNF346 ZNF532 ZNF562 ZSCAN18 ZSWIM4 ZYX
Column: srep01689-s2.xls-S33c_MXE_MATS-GeneID; srep01689-s2.xls-S33c_MXE_MATS-geneSymbol
Caption: Supplementary InformationSupplementary Files

Paper: PMC3631769 (part 2 of 12)
